Source: Rummagene, which extracts columns of genes from supplementary tables. Genes are given as human symbols even where the study used another organism, and not in the table's order.

Genes (17): RPS20 FAU RPS18 RPS19 RPS13 RPS26 RPS28 RPS25 RPS15 RPS23 RPS5 RPS21 RPS24 RPS27 RPS16 RPS17 RPS29
Column: 9835935.f1.docx-6-Ref
Caption: This includes details of synthesis and characterizations, PXRD patterns, NMR spectra, TGA curves, N2 adsorption/desorption isotherms, FT-IR spectra, SEM and TEM images, EDX element mapping images, XPS spectra, GC-MS spectra, and catalytic tests. Correspondence and requests for materials should be addressed to C.D.W. ([e-mail removed])  Click here for additional data file

Paper: PMC8286356
